Paper: PMC13782888
Gene lists read by software from the paper's tables and supplementary files (Rummagene). Names were converted to human gene symbols, whatever the organism studied; row order is not kept.

Column: BLOODA_ADV-2026-020835-mmc1.pdf-1-Unnamed_5
Genes (7): IDH2, U2AF1, TP53, ASXL1, JAK2, SF3B1, SRSF2
